Source: Rummagene, which extracts columns of genes from supplementary tables. Genes are given as human symbols even where the study used another organism, and not in the table's order.

Genes (8): CDK2, NLK, AKT1, MAPK8, MAPKAPK5, CDK1, DYRK1A, EIF2AK3
Column: JIR2021-5557095.nxml--Abbreviations
Caption: regulated protein kinase (MAPK/ERK) pathway, and the c-Jun N-terminal kinase (JNK) pathway [24, 25]. **Table 1**  Phosphorylation sites in FOXO1 proteinAKTJNKERKp38MAPKCDK1CDK2DYRK1NLKCK1MK5PERK

Paper: PMC8026307
